Paper: PMC7678849 (part 4 of 8)
Source: Rummagene, which extracts columns of genes from supplementary tables. Genes are given as human symbols even where the study used another organism, and not in the table's order.

Column: 41467_2020_19579_MOESM14_ESM.xlsx-Sheet1-Unnamed_23
Caption: of 367 putative TFs were identified in the differential quantitative COGC-seq peaks (Supplementary Data **11**)  Supplementary Dataset 11
Genes (2154): NFAT5, ZBTB4, CYP2J2, EIF4B, PDE8A, SIK1, RUNX2, ZNF706, NFASC, SCCPDH, PLEKHJ1, TCF3, TTF1, SLC39A1, PAIP1, KDM4B, SFN, ARHGAP45, KAT2B, CHTF18, RNF19A, ARHGAP18, LOXL1, AKT3, TSPAN15, ISG15, VDAC1, REXO1, PIM3, ZBTB32, GET4, KCNJ16, CMBL, SEC14L1, SPRYD4, AGO2, CPSF6, H2AC13, TRABD2B, ELP5, TBL3, RAB3IL1, METAP2, FOXO3, ARHGEF10L, BMF, TMEM64, SLC11A1, JRK, FRA10AC1, CAGE1, ARPC3, TUBA1B, HAGHL, SMAD2, UBP1, HSP90AB1, NLRP1, CENPX, SEMA4F, SLC12A9, PIP5K1C, PITPNC1, CPTP, THEM4, FAM174C, MIER1, AURKB, TEX44, CNPY3, SRXN1, SREK1, RAB40C, CHRM4, SRRM3, VANGL1, NBN, ECT2, NELFB, MTHFD1L, TRNP1, EEF2K, GALNT15, RPS24, RASGRF2, PKP1, CBFA2T2, H2BC18, FOXK2, RSAD1, ISL2, YJU2, DET1, OPN3, ZSCAN31, KPNB1, BAHCC1, OAZ2, P3H4, UBR5, MYLK, C1QTNF8, FLII, CUX1, SF3B3, DIPK2A, VAMP4, ARHGEF28, HOMER2, WFDC12, SRL, LPIN1, ZBTB35, CNPY2, ZNF398, KCTD11, VPS4A, RPL23, NCOR2, GPNMB, NUTM2A, MAZ, SRRM1, C2orf42, CBX2, ALOXE3, RASA3, SACK1F, SNRNP27, NFYC, SPTBN4, LDLR, LMNA, PHLDA1, PTGS1, CARMIL1, MOGAT1, ACAP2, TOB2, SSUH2, PPP1R12B, RNF14, CTC1, DIP2B, FOXO6, EEIG2, UBXN6, RSPO2, TAF15, SLC48A1, SEC13, IMPA2, ADSS2, REL, RBM12B, MOB3A, TOR1B, ARL2BP, MARCHF2, H2AC12, AP3D1, CCPG1, PTCH1, LOC112694756, MCFD2, SQSTM1, PYY, FAM167A, ZC3HC1, CPLX2, GPRC5A, PTPRO, SCAP, NOL4L, LARP1, CDHR3, LIG3, SLC39A3, SLC9A1, ZBTB40, PHYHD1, ZFP36L2, PDZD2, VPS33B, RNF41, FMC1, CEP63, LZTS2, ACYP2, PDE10A, HIVEP2, SMIM8, PRKAA1, KDM5A, PMPCB, KRT81, PATJ, ANPEP, S100PBP, KMT5B, DDX55, PGBD1, RIBC2, SP4, ATF3, F2R, AZIN1, TMEM14B, FPGS, OR6S1, JUNB, SEMA4A, MLLT1, TRIB1, GIPR, NCOA5, HS3ST3A1, MRM1, AKAP10, SPNS3, KIF7, TBC1D31, GUSB, ZNF598, NR6A1, ZC3H14, USP25, MIDN, POP7, TRIL, NKIRAS2, PCBP2, USP3, H4C12, DNAJC22, PKM, C21orf91, ZNF786, CDA, PLPP6, PTPRJ, PPM1B, HABP2, CACNA2D4, PXDC1, MEF2D, NR3C1, AGO4, CLIC4, PEAR1, MANBAL, PANK1, AMN1, TUFM, PKNOX1, GLB1L2, GLTPD2, KLLN, NRTN, MED10, H2BC5, TTC33, VEGFC, U2SURP, GRPEL2, GSPT1, KLHL6, AHNAK2, AKIRIN1, MAP1LC3C, MTCL2, TMEM94, BLM, CHSY1, SH3BGRL2, RPP25, ZNF592, BCL10, R3HDM4, B3GNT7, INAFM1, CERS2, LRRC8D, CTBP2, YBX2, TCTN3, H2AC4, ATXN7L1, TICRR, GTF2H5, SHC4, PIK3CD, UBE2D2, ANAPC5, TNNI2, DPYD, HMGN2, HIVEP1, UBE2O, SLCO3A1, HDAC10, NFKBIA, E2F3, ADAMTS13, CLDN23, SLC25A10, TINAGL1, N4BP1, LDB3, HSPB1, MRPL28, CCM2, PXN, IQGAP3, VXN, ADCK5, ANKRD31, PRMT2IP, SPTBN1, PLEC, CRIP1, OPRD1, CD63, ACTR3B, MUC16, SCARB1, DPM3, INTS14, SNX33, MISO1, NQO2, MTERF1, SCAF8, B4GALNT3, C1RL, DRD3, FGD4, POU2F1, RSL1D1, NUCLEOLIN, FAF1, SCAND1, CDK17, SERBP1, SDC4, MEMO1, ZNF696, GABPB2, NKD2, FAM241A, YBEY, PTDSS2, NDUFS6, DDX46, CTDSPL2, MET, USP48, BMPR1A, PDP2, TFAP2C, PSMC2, APBB2, ZSCAN9, MED13, BSN, NSUN2, TRMU, PHF19, NPR3, SMARCC1, MFSD12, NEGR1, S100A2, MRGBP, PTK2, PINX1, TEKTIP1, RPL32, B4GALT7, PPM1D, POU6F1, CAPN7, CIAO3, CNOT1, CEP128, CNPPD1, MYO1D, TTC12, PARPBP, EMG1, ARHGEF19, TCF7L1, TPPP, EPHA2, CCDC124, CDPF1, TMEM266, LSP1, MLLT6, ULBP3, PTP4A1, BBX, H2BC21, ISG20L2, ADAM11, LFNG, ASB4, FSCN1, RPTOR, C1QC, MYNN, RAPGEF1, DDX19A, GOLPH3, SMPD1, RHPN1, CCN4, LETMD1, LCN12, TMEM132B, KRT8, IGF2BP3, ELMOD2, SPAG1, ADPRHL1, PDGFB, BRPF1, DPP8, HOXC4, SLC4A3, STK11, EFNA3, TMCO4, FDFT1, PACSIN2, CIRBP, QTGAL, C9orf57, ACBD4, DLG5, RAB21, PITPNM3, ID3, NPY4R2, ZNF425, TRIM25, IREB2, ZNF652, CIDEC, SLC1A3, PSAP, NFIC, RHBDF1, STK38L, NASP, PPP1R3B, COASY, RFX1, NCOA2, TUT7, GRID1, MEGF6, ECE1, TRIO, CBX4, RHBDD2, TVP23B, HACL1, IGF2BP2, SLC61A1, RIPOR2, HCFC1R1, GRB7, CASP8AP2, RNH1, CHD9, TMEM250, KLF13, SPON1, LATS1, TATDN2, NELFCD, PLCD3, GPR37, DAP, KIF4B, TARBP1, C1orf56, STC2, LINGO1, RAB3IP, NRBP2, OSGIN2, LAG3, ANKH, INPP5B, TATDN3, MAPK8IP2, ILF2, PCYOX1, GSN, TMEM14C, SYNM, SRSF11, CEBPE, CLK3, EVA1C, STKLD1, PI4K2A, BAZ2B, SYNPO, SP2, KCNJ12, TENT5B, ZNF778, KAT6A, SNAI1, SUMO4, HDAC7, PLIN3, ACOT7, NDOR1, CHCT1, ARPC5, UBE2Q2, CHLSN, MCL1, CROCC, UBAP2L, MTDH, EPB41, CYREN, PTK6, PRPF38B, POLM, PHF23, PRR5, KLHL8, MMP19, IL34, DPP9, ZBTB17, VAMP1, CALY, MRPL58, PRTG, H4C1, SH3BP5, TMEM9B, ATP2C1, PRDM1, SSTR5, COL15A1, FIGLA, SMIM29, PEMT, COL12A1, CXXC5, FRS2, FBLN1, PIK3R4, PTGDS, TARS2, FA2H, JADE2, FAM8A1, CAPSL, ARL5C, MNX1, SYNC, PKP3, RANBP9, SENP5, RAD51B, VHL, PPP1R21, LACTB, DNM1L, RAF1, SMARCE1, WDR70, EXTL1, ELK3, ISY1, MYL6B, ARHGAP1, TSPAN1, CELSR1, AHDC1, RIIAD1, ABCB10, ZNF496, TMC6, NRSN2, NAPRT, CTTNBP2, ZNF740, CSDE1, PRSS48, TSKU, TBC1D2B, FASTKD4, RNF220, KRAS, PDGFRB, SEC11A, FANCC, ASIC1, ATOH8, SMCO1, CENPS-CORT, MCUR1, FMN2, SLC26A11, KCNJ18, DUSP5, CCDC85C, METTL26, DDIT4, PPP4R3A, MCF2L2, RNF112, VPS36, ATP9B, AGPAT4, NSFL1C, ATN1, CNBP, LHFPL4, NCBP2, CYP11A1, RNF40, KCNS1, PET100, FOXN2, SHISAL1, ECM1, RAPGEF3, CIITA, SNRNP35, GBA1, WNT5A, SNTB1, TYMP, ASB2, MYC, ZDHHC19, ASAP1, MTERF3, SOD2, ZNF558, DBF4B, GGA3, EN2, AMZ1, SIX2, DHRS7C, SRGAP1, SLC38A2, CCDC63, KAZALD1, ARMC5, ARL6IP4, FAM220A, MYO10, PRLH, VEGFA, REPIN1, CDC42EP4, DCLRE1B, TBX21, NPTXR, PTPN3, ZNF687, SAR1B, CAPN15, SETD1A, CPT1A, LRIG3, MRPL38, TIMP4, RPUSD1, ABAT, SNX30, JAGN1, ZNF184, MRPL40, ZNF205, ADGRB2, EFHB, PAPPA, SOCS3, EZH2, PSMF1, FRMD6, PRRT3, FOLR1, ATF1, FBXO45, POGZ, DHX35, PIK3C2B, CPN2, TOMM6, ALMS1, FAM156B, ATPSCKMT, ASXL1, WNT10A, H1-2, IL17RC, FCHO2, MAN2C1, DECR1, MRPS21, DENND2B, C10orf120, CRELD2, KLHL20, ARRB2, CLDN4, IGF1R, COL1A1, BDKRB1, LRRK1, TRIP13, TPRA1, APC2, HERC4, MGAT5B, AQR, S100A9, VAC14, BACH1, KCNQ1, VWA5B2, COPG1, SOX8, PHYH, OGFOD2, MEX3B, KLHL15, IRX5, GATA2, SLC8B1, RNF224, PIK3R1, SIX3, WDR54, HMGN4, CTDSP1, TMEM184A, ARHGAP23, ASTL, ELANE, KDM5C, SURF1, PRSS36, MED16, PEX12, TPD52L1, ZNF692, SOX13, PFDN4, C10orf105, ZBTB7A, UQCRC2, ZSCAN25, ARL8B, OSBPL3, PAX5, PRP4K, ICE1, RRP1, RP2, ANG, NACC1, CALML6, MCAM, IRF2BP2, ALDH9A1, ZNF34, FLVCR2, TTLL3, NOTO, SCAF11, ELOVL6, SHC1, TNRC18, KRABD2, PTPN21, ARSB, TBX18, FOXS1, VAPA, SH3TC2, VPS54, SRFBP1, SORBS3, SOWAHD, MATN1, PALM, H3C10, MRS2, PPM1L, TBC1D5, FAAP20, HNRNPA0, KCNN3, HIPK1, NES, H2BC11, MAPK1IP1L, TPRN, RUSC1, ELMO2, MUC4, RICTOR, CDR2L, NME1, FOS, KLF16, EEFSEC, BTBD1, MTF2, CNN2, LOC389831, CBX1, DNMT3A, CDV3, SRF, MRC2, HES4, RCOR1, PIGQ, EIF1, ZCCHC24, C15orf40, MRPS27, HS3ST2, PIM1, DRC2, H4C8, SBK1, STAC2, YWHAZ, DNAJB6, ENTPD2, PPFIBP1, CCDC174, FAH, PTPRF, ZNF624, STX1A, PODXL, LTBP4, PFDN1, CELA3B, SOS1, ID1, CPAMD8, UNC5CL, NBPF20, SMIM24, CRTC2, NRDC, SERINC5, PPDPF, SH3GL1, MECR, SLC25A39, RIMKLB, YARS2, VMA12, DOCK6, DDX23, SCGB1C1, SEMA3C, NPTN, B3GALNT2, CYB5R3, ASIC4, PLCXD2, ST14, NIBAN2, TNS3, SP3, DNAJB12, CAVIN3, HOOK2, ZNF622, ZNF326, ADSL, VRK2, MDFI, CDKN2C, PACSIN3, CC2D2A, ATXN1, GUCA2A, IL6, TBCCD1, NCBP3, CACNA1H, RAB13, PTBP3, MPHOSPH8, SPMIP3, SUB1, MYL10, PTMS, TMEM267, EGFL6, FOXM1, ARRDC3, NTM, FAM171A2, UCK2, ATF7, VPS29, HSD3B7, HSPB8, PSRC1, LRRC8A, UBE2I, STRN, ARAP3, ATR, FSTL4, RPS23, HNRNPUL1, DNAJA2, MTHFS, TMTC1, WNT3A, NADK, STK3, VGLL4, IQGAP1, GNA13, SNX9, NUP210, UNC5B, GNG11, DNAJC2, ELOVL1, CRYAA, NFIB, STRA8, EEF1A1, WRNIP1, GPRIN2, PRPF3, AK1, TMEM38B, FASTKD3, PLCH2, DENND3, PROB1, SUMF2, HOXC12, PTPRN2, ALCAM, SLC12A7, SNX29, RAB11FIP3, RBBP6, DBNDD2, FBXL4, SPC24, LMF2, P2RY11, CCDC6, SZRD1, DDN, CITED4, PKMYT1, KIF17, LIAT1, IL20, TREH, DUSP8, ADPGK, PDZD7, MINK1, RARA, AQP2, PLIN4, SHANK3, ARHGAP8, FGF18, PPP6R2, RGMA, ZBTB7B, MPZL1, TSPAN32, PLCG2, BSDC1, C20orf203, ADAMTS16, CHRNA5, PEX11G, CALM2, MT1E, PPIC, SYNE3, DSP, MCCC1, CERS5, L1TD1, ZNF219, RREB1, NDRG1, RBX1, FBLN2, POLG, KLF4, MND1, HNRNPA2B1, KRT18, PTGER4, TBC1D30, DUS3L, TBC1D16, FZD1, EPC1, DNPEP, MACIR, ITGB4, JMY, HYDIN, SYS1, RETREG1, TDP2, OAZ1, ITGA11, B2M, TTC24, DNAH3, SF3A2, PDE7A, SERTAD1, BMP6, CYP46A1, ASF1A, PTGIS, FBXL19, C14orf180, COQ5, USP42, VPS45, LIN54, USP4, MKNK2, SMUG1, RABIF, ARHGEF12, TENT5A, SOST, ZMPSTE24, PCSK9, SEMA7A, CFAP20, NNT, HSP90AA1, NOL9, TFRC, RESF1, CCNL1, MAGI1, UBE2Z, BTBD8, LRP1, CD276, SURF4, AZIN2, STRA6, YIPF3, CRADD, FITM2, CNST, ATXN2, PTP4A2, DAND5, CLPTM1L, TIFAB, RBM19, FAR1, TNFRSF21, TEF, NBPF10, PSMG1, GNA15, KPNA2, CA5A, STK10, CBLB, GREB1, PIP4K2B, DNAJC5B, PPCDC, WNK2, PACS2, WNT16, LRRC28, THOC5, CDC42BPB, ITPRIPL2, CRLF3, KRT80, NFIX, FBXO22, DCAKD, SSBP4, LLGL1, SIVA1, CCDC77, CTNNBL1, ZFP36L1, ERMAP, SAP30BP, CEMIP2, CHRNE, COL17A1, TAB1, FLYWCH1, ZZZ3, CPE, KLF9, SLC35E3, AMACR, SLC12A3, SIN3A, ATAD2, CIB1, NUB1, AXIN1, SHF, ITPK1, PRR14, NCEH1, CDCP2, HMG20B, DST, NYAP1, AQP10, SLC9A7, LGR6, SLC30A7, SPRED2, HAPSTR1, TNS4, CBY3, MYO1G, MAFB, MOB4, MRPL20, ACSBG1, ZSCAN2, PCED1B, IFT88, RPS27, MEF2A, MYBL1, MLF2, NRDE2, WARS1, EIF4A2, FIMP1, GALR3, RIN3, AGRN, ANO10, MAPK4, LMTK3, ADAMTS7, PRPF40B, MCRIP2, DCAF10, BMS1, BSND, ZNF770, TMEM222, OXCT1, SHOX2, C2CD5, TIMMDC1, SMARCC2, PABPC1, TSC22D2, TRPM5, GBX1, CSK, LDB1, POLR3E, ZNF703, TMEM44, TMEM41A, HCN2, GJD3, ITGB2, PSMG4, GPIHBP1, ADGRE1, AP1S1, DHX8, TENT4A, FLOT2, SMARCA4, TNFRSF14, SLC37A1, RUBCN, COPZ1, CFAP54, RNF7, SLC6A9, AVL9, ZKSCAN8, HEY1, ABCA2, EEIG1, ANKRD28, TPCN1, PLPP7, KIF27, GNG7, BBS4, SECTM1, PDS5B, TRAPPC2L, AHRR, GALNT6, LPIN2, INSR, CCDC102A, WDR47, RBSN, BICDL1, NIP7, ELF4, PANK3, CORO2A, ADTRP, EPAS1, FAM229A, TLE2, CREB3L1, GAS7, LRRFIP2, ACTRT3, CCNC, DNAH2, SENP1, ABCC12, RRP8, NUAK2, HM13, AK2, COL4A2, MESP1, GOLIM4, SATB1, LIN28A, UPP1, SLC14A1, SH2D6, H3C1, HOXB8, PCDHGA1, TM4SF20, ELF3, RAB11FIP4, CDIPT, MPRIP, NPRL3, ZBTB16, PYM1, CARHSP1, COL22A1, SLC35F1, AP2B1, DPP6, S100A16, INSIG1, TMEM101, ENSA, SYN2, PDE4A, S100A11, FAM53C, NSD1, LIFR, ST6GALNAC1, H3C4, SEMA4B, ZFR, AGPAT2, TNFRSF1A, SSBP2, CHST3, ELF2, STPG1, TM4SF4, LSM5, AKAP1, NTSR1, UQCRHL, IFT38, DAB2, TFCP2, ITPR1, KLHL21, CDKN1A, SLC39A13, TRERF1, RBM12, PKIG, THRB, MB21D2, USF2, DCST1, APH1A, RALGPS1, TPRG1, GRB2, CCL4, HIP1R, KLHL31, AHCYL1, ANKRD33B, LACTBL1, HSPG2, WNT7B, C5, AEN, NANOGP8, AP4E1, ADSS1, TIMM22, EPHA4, PPP1R17, PDPK1, CCT5, SF3B4, STMND1, MDM4, SLC27A4, CRIP2, SNTA1, NUDCD3, SMAD6, KMT5A, FABP6, IQANK1, PCLAF, SFXN1, PTPRK, MAPK3, RPS19BP1, PRDM15, NTMT1, ST3GAL4, RPL26, JDP2, ARNT2, CSTPP1, FBXL18, GADD45B, DENND4B, SEC61G, GRIP2, SARAF, TNIP2, SETD5, DEAF1, ASPSCR1, GHITM, SPAST, SKAP2, FBN1, GPSM1, COX20, DHRS3, CAMTA2, UBE2J2, DEK, LGALS3BP, IFIT2, HTR1D, ADNP, SUMO2, PSMD4, CLTC, HECTD4, KRT78, SOX4, FURIN, POM121C, PACSIN1, TBP, SYT13, FAM167B, IFI27L2, PMVK, ARPIN-AP3S2, GP2, SPHK1, LRRFIP1, NOM1, AAAS, H1-1, BARX2, ANKRD46, CD55, LRPPRC, SHARPIN, L3MBTL1, CTSO, KCNT1, VTA1, EXOSC2, GNPTG, H4C3, CACNA2D3, IP6K1, RPUSD3, PITRM1, RBFOX3, SIRAL2, CDYL, KDELR1, ZMYND8, SERPINB12, PPIL4, ABL1, CAMK1, CCN6, CAMK2G, ZNF24, HS1BP3, IER5L, ACTB, SEC14L5, METTL15, AHSG, RNF145, SSU72, VSIG10, TBC1D9, CDCA4, RASL12, EXOSC4, P4HA2, MTX1, PON2, C3, NOP10, ADCY5, PDE4B, DTWD1, CLMP, CSNK1G3, CDH1, ZFTRAF1, ZYG11A, DGKA, PDF, SFXN3, COMTD1, TEN1, HMGA1, EXO1, SPATS2, OGDH, MAB21L3, TLNRD1, SMARCD2, MT2A, RIPK4, C12orf71, EDN2, ZNF469, LYSMD4, PHF20, MISP, PREX1, ZNF222, ANKRD9, VIPR2, IFT27, NET1, CBX7, DMGDH, VPS13B, ELN, RERG, MUC1, NPBWR2, SPECC1, S100A10, NOL3, STYXL1, TPST1, FBXO21, H1-4, MRPL17, SLC25A33, H4C11, ZNF487, EEA1, CACTIN, C14orf132, GLIPR1L2, BMP1, RAB11FIP5, CFAP126, SCAMP4, EIF2D, NENF, ZBTB46, FBXW5, TEFM, DCTN6, DOT1L, HCN3, HNRNPLL, SDHAF2, H4C9, SRSF7, LMX1B, RARG, GALNT11, MORN1, C5orf34, RAD1, LYRM9, SFTPB, RIPK1, S100A6, TMSB10, SEC24A, GUCY2D, TBX3, CACNB3, TRA2A, FRYL, PTMA, UBTF, EDEM1, PALLD, PCNP, RBM28, AAR2, ACOT9, TSSC4, ARRDC1, SH2D3A, SERPINB1, MPI, CXCL8, ANAPC2, ADO, MNT, IZUMO4, ADAMTSL4, HSPD1, GPR20, MTMR4, CTNS, UBIAD1, LMAN1L, TRIP12, IDH2, FOXC1, MICALL2, REV3L, PARK7, DNAJC21, TSEN2, RALA, FOXL2, KIF22, GARNL3, IRAK2, CNGA2, FANCI, URB2, DLGAP4, B3GNT2, MESD, SLC2A7, KIF26A, AP3S2, MPP3, GEMIN7, ERVFRD-1, ACE, SLC6A18, TRH, ADRB2, KMT2D, SNRNP48, SSR1, WNT10B, EDC3, EPN3, PLK3, TIGAR, CAV1, ICOSLG, GPRC5C, ABHD17A, OSR2, NUP155, KLF10, KLF18, CPNE8, MEX3D, USP22, EIF3G, FRMD5, DAB2IP, MRPS28, ZNF341, SMIM19, ABHD8, BAIAP2, SLC1A2, RPN1, RFT1, E2F2, PPP1R16A, ARNT, IRX3, ADAMTS5, TGIF1, IQCJ-SCHIP1, POLR3K, ALDH5A1, FBXO11, P4HA1, NAA35, PREP, C6orf132, RCOR3, AKTIP, SLC2A1, TEX47, DYNC2I1, BICD2, LOXL4, PRMT3, DDX59, TUT4, TTBK1, SLC9A3, PPL, PLEKHG4, ATP5IF1, RNF135, ACOT11, PRKCE, TNFSF12-TNFSF13, MYO1E, IL3, TRIB3, USP15, MANEA, EPB41L1, MRPL44, EYA4, LARP4, SLC28A1, DNAJC19, ZNF623, RNF223, RHOT2, CCNT1, SCUBE1, ST20-MTHFS, SMIM1, H4C5, DAPK2, COMMD4, ALG10B, TMEM242, PDE4DIP, CYP26B1, CTH, CATSPERQ, SLC16A9, XRN1, TRAPPC6B, PTPN1, GDF15, TSPAN16, BCAR1, EGLN1, WSB1, REXO4, GKAP1, PHF21B, THUMPD3, CCNDBP1, SEC61B, NBPF1, TRIM56, DDB2, NRL, H6PD, FAM228B, VCAN, IER2, NSUN4, LSM3, EMP2, PPARG, CKS1B, RPS26, UBL7, TRA2B, MEOX1, LGMN, E2F7, CSAD, PSMD14, HPCAL1, RC3H1, TUBB4B, SLC38A1, NFE2, AEBP2, SKIL, PLK5, ATOX1, STK11IP, TM2D3, IL36R, TSPAN2, TRNT1, HES1, UBE2A, KLRG2, TTC7A, ONECUT3, CCDC33, AURKAIP1, SUPT4H1, SLC33A2, DUSP1, SBNO2, DDX1, H2AC6, TUBA1C, TMEM50A, AHCY, UEVLD, TBC1D13, GCNT3, HIP1, ELOA, RPL5, SCUBE3, NPM1, SH2B3, TMCC1, ZNF217, PRR35, MTSS1, CITED2, OTULIN, TPM3, MARCHF6, UQCC6, ATP5F1D, RGS3, HNRNPR, ZBTB45, STK38, CCDC134, GADD45A, NFATC2IP, C17orf67, MLEC, MCAT, CPSF1, AGFG2, SLC38A10, PGAP2, HAAO, RCC1, SP1, ZFP37, LRRC24, SULT2B1, FAM53A, RHEB, TEX22, HMGB2, NR4A1, DCK, CDC42EP1, PARP10, NELL2, SNX32, HNRNPF, P2RX3, GPR3, HK1, FCGR3A, ATP8B3, H2AC21, PGBDF, NDUFS3, CERK, SLC50A1, PSMC1, HPS6, BEND3, CCN1, ZBTB37, KRTCAP2, AP3B2, FAM50B, ENTREP3, TNS2, TTLL6, ZNF76, YEATS4, NUP85, P2RY6, CPN1, PARP14, C1QTNF3, TMEM45A, CHP1, SHH, PLAU, CENPO, ANKRD2, TARS1, EXT1, NETO2, CTRB2, IQSEC1, DEPDC5, ARHGAP35, CHRAC1, GHRHR, CIMAP1B, SEMA3B, CSRNP2, CSNK1D, TNRC6A, RABEP1, SKP2, PIGL, MIEN1, SGK1, WDR25, XXYLT1, NADK2, ULK1, UACA, MBOAT1, ALG10, EXOC3L4, RHOF, TACO1, PFN1, MED13L, SLC45A1, DUSP12, TTYH3, AMZ2, MED23, JUN, PSMA6, PCNT, STAG1, IL17REL, PLPP3, PHPT1, SACK1D, CRABP2, TMEM116, SORL1, PLB1, TYRO3, AMOTL2, TRAPPC9, STARD13, UNKL, ATP5MJ, MCM7, KCNMA1, FES, DONSON, FOXA2, MTMR12, REXO5, ZNF768, RAB5A, RAD18, NCR2, CD9, BRD9, SERPINE2, VPS72, PMEPA1, ZHX1-C8orf76, MAPKAPK3, NOCT, ALDH3A1, HNRNPA1, CBX8, H2BC15, PDP1, SLC29A1, LATS2, ITPKA, SLC24A4, RSPH1, METRNL, ARID1B, MRPS23, NUP188, GGNBP2, BTBD2, DUS2, SLC29A3, PNKD, ADGRV1, ANTKMT, THAP1, ISLR2, C17orf75, PBX1, CRTC3, PSCA, PRKAG2, NME4, H2AC7, SYCE2, TMEM200B, TCTN1, TTC34, ADGRG1, POLN, EZH1, SCRT1, NMNAT1, ZNF668, CYSRT1, AGBL5, CIB2, H4C2, WNK1, CRBN, ISG20, COX7A2L, BASP1, KRT86, EXD3, GLRX2, IQSEC3, GLIS2, TRIM2, LGI1, UPK3A, PIGO, CLTB, STMN1, MSLN, LAT2, H3C2, STOML1, CDK5RAP2, ITPR2, ARRDC2, NAV2, MAP2K3, CSF3, RPL7L1, KIAA1191, ARHGAP39, SMIM5, TFEB, MBLAC1, ESYT2, PLEKHG6, TSNAXIP1, SLC7A5, CDC73, KHNYN, PLIN5, OR1M1, HLCS, RPL37, RCCD1, FAM216A, ZNF771, SLC22A23, ANKRD33, TEAD4, PPA1, WNT3, TNFRSF8, ATXN7L3, TMEM87B, TTC28, SLC43A2, TARBP2, HAGH, GPR142, TNFSF15, ESRRB, ZC3H3, HSPB7, PDXDC1, PKP4, ANP32E, WNT6, BHLHE40, RSPH3, MUC2, GALNT10, NQO1, OTUD7B, EPS8L3, DLGAP1, BCL7C, NHSL3, STIMATE-MUSTN1, MKRN3, FANCD2, FOXK1, EFNA1, SMYD2, GOLGA6D, FBXL16, PRR13, TCEA2, PTPN5, RPRD2, OSBPL11, UNC13D, ARID3B, PRC1, NIPAL3, PEX11A, COL27A1, NINJ2, MAP2K7, CENPT, TNPO1, KRT7, TAGLN2, CYB5B, SERPINB6, GPT2, TNFSF9, TAS1R3, TTLL8, TOR1AIP1, FBXW4, RUFY2, POLR2C, FOXQ1, SLC41A3, DNAJB2, DGAT1, THUMPD1, CTNNBIP1, PLXDC1, CYB561, SESN2, TSPOAP1, CHD4, RXRA, SMAP1, CATSPERG, KCP, EGFLAM, LAMC1, ARPC1B, TPGS1, ASB6, TBPL1, TIPARP, ANTXR1, IPO7, HDAC11, ARHGEF16, RGS5, NUDT5, BTD, KRABD3, ST3GAL1, ZNF579, ARL6IP1, UBE2G1, ACSF3, CREBBP, LASP1, CES3, SNU13, GSDMD, RTN4, GFPT1, SF3A3, MKRN2, NR1H3, GALM, WDR24, NEURL1B, SLC35B2, DDX60L, RASAL1, CHCHD5, DNAJC6, ABR, DVL1, AGAP3, NUDT8, ARFGAP3, MED4, BNIP1, GOLGA7B, ZMIZ1, PRRC2B, COL26A1, VWF, H2BC17, NFE2L1, CFAP100, PDIA4, METTL6, PIP4P2, MAPKBP1, PTPA, RBBP5, PURB, MATR3, TRAPPC3, PTP4A3, COX5A, LRRC20, SARNP, TJP3, PALM2AKAP2, ASPG, MICAL2, JSRP1

Column: 41467_2020_19579_MOESM16_ESM.xlsx-Sheet1-Putative_TFs_identified_in_the_COGC-seq_peaks_overlapping_with_OCTFs_identified_from_the_proteomics_analysis
Caption: results were obtained for the OCTF-targeting genes in MCF-7 and ADR cells (Supplementary Fig. **13**)  Supplementary Dataset 13
Genes (24): FOSL1, JUN, SOX9, TEAD1, CREB1, RUNX1, SP1, NFIA, SP3, NFKB1, JUNB, JUND, TFAP4, POU2F1, NRF1, FOXK2, ELF1, FOXK1, RELA, NFYA, MEF2D, ARNT, ZNF384, STAT3

Column: 41467_2020_19579_MOESM16_ESM.xlsx-Sheet1-Unnamed_1
Caption: results were obtained for the OCTF-targeting genes in MCF-7 and ADR cells (Supplementary Fig. **13**)  Supplementary Dataset 13
Genes (1389): PEX11G, JMY, ALDH9A1, SMARCE1, CNOT1, SP3, PIP5K1C, AEN, PCLAF, BTBD2, PTGIS, MDFI, FAM8A1, KRAS, UBP1, ISG20L2, RPL32, ZBTB17, CYSRT1, RETREG1, LPIN1, NR6A1, ADPGK, WNK2, ATXN7L1, HSPB1, PAPPA, PRTG, JADE2, EIF4B, SKP2, SQSTM1, MT1E, PPA1, C20orf203, PRRT3, PLEC, KIF22, COL15A1, TAGLN2, CREB3L1, RALA, DDX60L, AP2B1, CPSF1, MET, BCL7C, CNST, LRRFIP2, CFAP100, ZNF76, STRN, GPT2, NOCT, WNK1, STK38L, RHBDD2, UPK3A, DENND4B, GNA15, PRRC2B, ACOT11, ARHGEF12, HMGB2, FBXL18, RICTOR, NCOR2, ADNP, CHTF18, ASTL, CAV1, SLC37A1, TGIF1, TPD52L1, WSB1, AZIN1, MRPL44, ZNF668, EXOC3L4, ATF1, REPIN1, SRF, HIVEP2, PPM1L, SKIL, ANKRD46, ID1, PPFIBP1, PEX11A, GIPR, TEN1, MORN1, CFAP20, ZNF398, ARL6IP1, HIP1, DNAJC21, SURF1, PAIP1, DIPK2A, TSSC4, ZNF24, BSN, ISLR2, GKAP1, SHF, CC2D2A, UBE2Q2, SARNP, SERPINB1, PTP4A3, ITPKA, CHSY1, SNRNP48, LARP1, NADK2, RAB3IP, CD63, H2AC21, GATA2, ZNF624, DIP2B, AKT3, CAMTA2, NOL4L, TIMMDC1, PTPRJ, ADSL, SLC39A1, DCK, SNX33, DLGAP4, ST3GAL1, PLCXD2, BDKRB1, TRIP12, SLC38A2, DYNC2I1, PIP4K2B, HPCAL1, WDR24, PTMA, TAB1, CCM2, SORBS3, H4C3, MARCHF2, UBE2I, SIN3A, LRP1, DAB2, DOCK6, CRABP2, KLHL8, AGPAT4, MAP2K3, IMPA2, SPHK1, CBX2, FITM2, CDA, METTL6, BBS4, ZMIZ1, PGAP2, PXN, MESD, BHLHE40, LOC389831, GREB1, CMBL, ZNF778, IL34, UACA, KAZALD1, ILF2, SSU72, PACSIN3, TPRA1, SSR1, CRLF3, PRSS36, SHC1, NPBWR2, CCN1, SCARB1, SETD1A, LZTS2, VAMP1, SF3B4, POGZ, SOWAHD, MAGI1, S100A2, ADSS2, VWA5B2, AHRR, ATP8B3, ARHGEF16, IDH2, PDE7A, PIP4P2, TEAD4, SYCE2, PINX1, PRKAA1, PLEKHG6, SP2, ZNF770, TNNI2, LMTK3, DUSP8, IGF2BP3, H1-4, SRFBP1, ADCK5, PTPRK, OSGIN2, GFPT1, FOXA2, MB21D2, RBM19, EDEM1, TRAPPC3, PRC1, H4C9, GGNBP2, AKIRIN1, MEX3D, ARPC3, MUC16, HAGHL, ERMAP, HECTD4, CTDSPL2, FOXO3, MYO10, ASXL1, PTK2, TOMM6, DGKA, PSMG4, USP42, SH2D3A, MOB3A, PHPT1, C14orf180, POU2F1, RPL5, ZNF706, PARP10, FBXO11, CDR2L, MEMO1, MPHOSPH8, ATF3, DPM3, DBNDD2, FAM167B, CARMIL1, TIMP4, FAM174C, HOXC4, NCR2, SSBP4, ABCC12, RP2, ATP5MJ, SURF4, NOM1, IZUMO4, TMEM45A, CSNK1D, VPS29, CDC42BPB, FBXW4, KLF9, TBL3, SLC35E3, EFHB, SERINC5, EXOSC4, SERPINB6, ADGRG1, AQP2, DPYD, RARG, CCDC85C, NDUFS3, DHX8, BEND3, EIF1, PPP1R16A, LDLR, MUC1, SPC24, GRB7, TMEM184A, RPUSD1, POU6F1, CACNA1H, SECTM1, UEVLD, MTHFD1L, GCNT3, STK10, TENT5B, SENP5, ATPSCKMT, BMPR1A, CDPF1, PHF20, NR4A1, NPR3, FDFT1, OTULIN, ADAMTS16, BLM, ARHGAP8, TOB2, GOLIM4, DCTN6, MANEA, TUT7, PSMD14, KCNJ18, STMND1, RBX1, TEX22, SMIM19, SMUG1, UBE2Z, CIB2, CPSF6, PCBP2, ZBTB37, FBXW5, FLYWCH1, MRPL40, RANBP9, LHFPL4, TNFRSF21, STAG1, ANKRD31, TBC1D16, AGRN, NFKBIA, XRN1, PKIG, ISY1, USP25, CDYL, IL17RC, HAAO, EFNA1, PSMF1, AP3D1, ZSCAN9, PRPF40B, DNAJC2, PTP4A2, NET1, VPS45, H4C1, PRMT2IP, GLIS2, TMEM94, DNPEP, SPRED2, SPATS2, MTHFS, MTF2, HCFC1R1, MYLK, TUBB4B, ADAMTS13, HYDIN, SUMO2, ZNF652, TTF1, TRNP1, PTBP3, ZNF469, TFCP2, LRRC8D, RHPN1, GHRHR, IRX3, RAB5A, FLII, C21orf91, SLC7A5, EFNA3, ADTRP, SLC38A10, AGAP3, ZNF558, DUSP5, TMEM200B, PDE10A, CAPN15, NR3C1, PRPF38B, RHOT2, SLC39A13, MAN2C1, BACH1, CTNNBIP1, PTDSS2, AHDC1, RALGPS1, TMEM116, TFAP2C, DHX35, NELFCD, PRR13, UCK2, THOC5, NEURL1B, TAS1R3, ZBTB45, SEC14L1, JDP2, TM2D3, POM121C, RUSC1, TBC1D13, H1-2, TRIM2, WDR25, TRIB3, HOOK2, SDHAF2, ZFP36L1, SMARCA4, PPP4R3A, ARRDC3, PIGQ, ANTXR1, ARHGAP1, GSDMD, PPM1B, PFN1, TBPL1, HAPSTR1, CIAO3, PFDN4, NPRL3, DPP6, IRAK2, LAG3, SLC30A7, ARHGEF19, ARHGEF10L, AHSG, TARS1, HES4, SLC35B2, TFEB, SLC9A3, TMEM101, REV3L, RUBCN, PTK6, JSRP1, RXRA, LIAT1, ZNF740, TNPO1, TNS3, CDK5RAP2, PROB1, BAHCC1, DECR1, MGAT5B, SP1, SPECC1, ADO, VHL, PET100, PIK3C2B, RRP8, RNF223, SLC50A1, CCN4, PDF, COMMD4, PSMA6, PACSIN1, NSUN2, CPLX2, ABHD17A, PLPP6, TNRC18, EN2, POLG, STRA8, CIB1, NCBP2, POLR2C, SARAF, JAGN1, ZNF768, ARL6IP4, TMEM222, MAFB, ENSA, NAA35, ZC3H3, C1QTNF8, CCT5, ZHX1-C8orf76, EIF4A2, ZCCHC24, GARNL3, FOXL2, CTNS, GRPEL2, ARHGAP45, MACIR, MAPK3, TINAGL1, CCNDBP1, FURIN, MOB4, VEGFC, MED13, P3H4, TSKU, PLEKHJ1, MICALL2, UPP1, LIFR, SH2D6, CELSR1, LCN12, HNRNPUL1, RUNX2, USP3, S100A16, CLIC4, NRBP2, IQSEC1, UQCRC2, ZSCAN2, PDIA4, S100PBP, TBC1D5, NFIB, SGK1, SH3GL1, RPS19BP1, NCBP3, WDR70, SMARCC1, PATJ, DDX46, ST20-MTHFS, PHF21B, CKS1B, PRR14, H4C8, NPY4R2, STOML1, RBM12, MED13L, FAAP20, FCHO2, WNT5A, KRT80, MLEC, ACTB, CDK17, RHBDF1, ANAPC2, NPTXR, H2AC6, CBX4, KLF10, MND1, ELOA, PCNT, B3GNT7, FAM156B, SPAG1, PNKD, HCN2, RAF1, TARBP2, RAB13, HSPD1, TCF3, GNPTG, LMAN1L, RNF220, ZNF326, CRTC2, TNS2, EEFSEC, MRPL20, RAB21, CATSPERQ, ADAMTSL4, S100A11, DPP8, CDCA4, LSM5, VAPA, MT2A, ARID3B, KAT6A, IFT88, HNRNPLL, COASY, NUP210, CDKN1A, CDH1, DONSON, SLC33A2, INPP5B, MCUR1, SH3BP5, TMTC1, B4GALT7, TSPAN32, MTDH, SAP30BP, NOTO, TDP2, THEM4, SULT2B1, MKRN2, TSEN2, CES3, PLAU, PTP4A1, DDX23, MYO1D, PHLDA1, FOXC1, ZNF217, NOP10, TOR1AIP1, LPIN2, ANTKMT, SOCS3, WNT3, SEC61B, CHRNE, DNAJC6, SP4, USP48, CPAMD8, DENND3, PREP, ZBTB4, SF3A3, SEMA3C, TMSB10, FBXL4, C1QC, ACTR3B, KCNN3, ELOVL1, GALNT11, ABR, COL1A1, MKRN3, PDPK1, DDX59, ZNF184, PIM3, MEF2A, C2CD5, ZBTB7A, BMP6, JRK, KDM5A, SMIM29, ABL1, EGFL6, PYM1, RNF7, SMARCD2, HPS6, PDP1, SEMA4A, ACAP2, IRF2BP2, CRYAA, UBL7, FBXO22, MEX3B, DGAT1, SLC25A39, ELMOD2, B4GALNT3, SPMIP3, RIPK4, TMEM87B, VPS33B, MIER1, PRR35, CFAP126, DEPDC5, NUDT5, ZC3H14, RIPK1, SENP1, PSAP, SLC48A1, TMEM38B, SLC41A3, KCTD11, RC3H1, TPST1, CALML6, C3, RCCD1, CIRBP, CSK, TRIO, SRSF7, SLC29A3, SLC12A7, SLC6A9, TRIP13, ATXN2, FAM50B, C1RL, APH1A, NDUFS6, KLF18, ST3GAL4, HSPB8, ALG10B, POLM, ADGRV1, KHNYN, DOT1L, HMG20B, TMEM41A, NADK, CHRNA5, ASAP1, LYSMD4, ULK1, MRC2, CENPO, CDC42EP4, SHH, C1orf56, SLC12A9, ZNF696, CARHSP1, AURKAIP1, PMPCB, KIF27, ZBTB7B, HMGN4, CSRNP2, AHNAK2, MTSS1, SPTBN1, SLC26A11, MED10, SOS1, SLC4A3, NRL, ECE1, NCOA2, ELP5, TMEM9B, CAGE1, FOXK2, BICD2, PANK3, RNF19A, TMEM267, GHITM, MRGBP, LRRC28, ZMPSTE24, HDAC7, ATP5F1D, LOXL1, SNU13, DEK, ELF4, PI4K2A, ASF1A, HDAC11, NASP, GABPB2, KDELR1, HMGN2, LTBP4, RPS23, CCDC77, NBN, GALNT6, AGFG2, KRABD2, KLLN, CDKN2C, CIDEC, NNT, TSPAN1, WNT7B, REXO1, RTN4, RAD1, TICRR, UBE2D2, RNF224, TRNT1, UBR5, ICE1, SPAST, ARHGAP18, ZBTB40, ALDH3A1, OSBPL11, KRT18, DNAJB12, ATR, ARL2BP, ZNF598, IP6K1, PCDHGA1, RPUSD3, STIMATE-MUSTN1, THUMPD1, MISO1, PURB, ANKH, FGF18, GET4, RAB40C, CBX1, TNFRSF1A, ANKRD33B, AURKB, TNIP2, HERC4, FOLR1, MAZ, EEF1A1, TRABD2B, TNFRSF8, PMVK, TTC33, YIPF3, SZRD1, LMF2, PRPF3, NUDT8, CRTC3, SHC4, ANKRD28, PPCDC, CXXC5, NES, ATAD2, OGDH, EZH2, IFT27, SIRAL2, XXYLT1, RPL37, SLCO3A1, VXN, GALR3, MATR3, FAM53A, KCNS1, BNIP1, H2BC18, KPNA2, AKTIP, CHD4, KLF4, IREB2, FOXN2, DDB2, SYNM, LIG3, SDC4, RNF135, URB2, RAB11FIP3, MAP2K7, HNRNPA0, PALM2AKAP2, GUSB, HK1, FMC1, PPDPF, NKIRAS2, TNFSF9, DENND2B, ID3, MTMR12, SF3A2, IQANK1, ZNF222, PLCH2, CNN2, PARP14, HNRNPR, MATN1, TTLL8, GADD45A, B3GALNT2, UBAP2L, CHD9, TRMU, ENTPD2, COL27A1, HMGA1, TPRN, TMEM266, HCN3, ALCAM, REL, CERS5, POP7, SLC45A1, STRA6, TBX3, CERK, AMN1, SHARPIN, ATOH8, ARNT, SNX30, FIGLA, INAFM1, SLC11A1, ZNF687, MESP1, ZBTB35, TRIB1, TBCCD1, FOXQ1, UBIAD1, NR1H3, ASIC1, INSR, LRRC20, TTC34, ZFTRAF1, QTGAL, PITPNM3, CCDC33, E2F7, NDRG1, ARID1B, CHST3, FANCI, CCNL1, RFX1, UBE2J2, CPNE8, RPTOR, KRABD3, NTMT1, SNX32, ACSF3, INSIG1, SCAP, RPRD2, RCOR3, ACYP2, ADRB2, ASB2, ZNF592, ZNF579, SOX4, DNM1L, ABCB10, ZC3HC1, R3HDM4, SCRT1, ASPG, TMEM14C, IFT38, CYREN, HACL1, AQP10, PPL, DPP9, SMAP1, PGBD1, THUMPD3, MRPL28, DDX55, CD276, TBC1D2B, UBE2G1, SCCPDH, NELFB, NKD2, SLC9A1, DCST1, ENTREP3, METRNL, BRPF1, CPTP, EZH1, VAMP4, PLXDC1, TVP23B, MCAM, FANCC, ARL8B, ARHGEF28, TENT4A, ATP2C1, FAR1, PDE4DIP, ZNF622, PACSIN2, SOX13, H4C5, SMIM24, GNG7, COL17A1, RNH1, C2orf42, SH2B3, DNAJC22, FPGS, ELOVL6, SLC1A3, SFXN3, KCNMA1, MKNK2, PON2, SLC61A1, PKP1, MYC, HES1, CACTIN, PABPC1, ZNF34, AP3B2, CSF3, ACOT9, NRDE2, ITPR1, ATXN1, HAGH, DET1, MFSD12, CCN6, SLC38A1, CHRAC1, PXDC1, DNAJB2, ADGRB2, SSBP2, MBLAC1, PRKCE, CLDN4, MSLN, CITED4, OTUD7B, SMIM1, ATXN7L3, CLTC, ZNF771, LARP4, ITPR2, GBA1, ISL2, APC2, NQO1, SLC29A1, ABAT, FZD1, TRA2A, VEGFA, ARSB, RIN3, DDIT4, SFN, CALM2, PDZD2, PIM1, GUCA2A, EPN3, MAP1LC3C, ATOX1, ELF2, SEMA4B, H2AC7, AKAP1, TEFM, WFDC12, BASP1, DDX19A, MED4, SNRNP27, ESRRB, IL17REL, NOL3, NRSN2, EDN2, TNFSF12-TNFSF13, ZNF496, STC2, BTBD1, CDC73, PRKAG2, ITPRIPL2, IER5L, TUBA1C, H3C10, GLTPD2, CDC42EP1, DUS3L, SKAP2, ARRB2, ARHGAP39, FANCD2, MEF2D, ARMC5, PSMG1, VIPR2, PLIN4, EEIG1, SNTB1, UNC13D, BMF, CBX8, RSAD1, C9orf57, CYP46A1, RASAL1, TEX44, ANKRD9, PCYOX1, PLIN5, ZNF703, LRRC24, PRR5, PIGO, ALDH5A1, DEAF1, MYL6B, IQGAP1, POLR3E, MIEN1, ALOXE3, PHF23, PARPBP, C17orf67, SYS1, CACNA2D3, EGLN1, KLHL15, GOLGA6D, SH3TC2, GDF15, COPZ1, HEY1, SMAD2, NFAT5, PDP2, SEPTIN9, RBBP6, SUB1, BAIAP2, FAM241A, CLTB, CEP128, STK11, SACK1D, SEMA3B, FSCN1, FRMD5, CCPG1, PEX12, ZNF341, MNX1, KIF7, KLHL21, VPS4A, EPHA2, ECM1, DUSP1, RSPH1, CROCC, C5orf34, PDXDC1, RRP1, MAPK1IP1L, LSP1, CACNA2D4, RABIF, LACTBL1, OAZ2, CBFA2T2, VPS13B, ZFP36L2, WNT10B, NFIC, SOD2, ISG15, MANBAL, F2R, RNF41, P2RY6, NFATC2IP, PPM1D, KLF16, CBLB, RBM28, MCF2L2, PKM, NUP155, DTWD1, MCL1, LYRM9, DCAF10, FRYL, CCNT1, TSC22D2, TATDN2, HIVEP1, PDS5B, FLVCR2, LASP1, PANK1, FABP6, MPP3, MRPS23, NBPF1, BICDL1, CNBP, ZYG11A, NSFL1C, MBOAT1, ITPK1, PTPN1, MLLT1, APBB2, E2F3, CCDC6, IER2, AGO2, CHP1, ST14, FOXK1, PKNOX1, H2BC11, AMACR, RPS24, FAM229A, IFIT2, PHF19, SUPT4H1, DNAJC5B, FASTKD4, NMNAT1, SEC11A, PTGER4, BTD, PPP6R2, MYO1G, SNAI1, NUAK2, MARCHF6, NINJ2, B2M, CLPTM1L, PSMD4, TJP3, DLGAP1, SMIM8, CPT1A, PIGL, GADD45B, GOLPH3, SCAMP4, MEGF6, ZNF205, NUDCD3, CRIP2, PTPA, DSP, ARPC1B, YBEY, DNMT3A, SEC13, GGA3, HOXC12, WARS1, TTC7A, SATB1, MTX1, ACSBG1, OAZ1, MMP19, AP4E1, KPNB1, NIP7, MUC4, KRT78, ADAMTS7, DMGDH, CTSO, COX20, STKLD1, NQO2, DCLRE1B, CAPN7, MIDN, PPIL4, IPO7, KLF13, THAP1, SIVA1, AXIN1, PCNP, SYN2, NRDC, FOXM1, CRELD2, UQCC6, RABEP1, PIK3R4, EEF2K, ISG20, H3C1, KAT2B, CREBBP, PSMC1, FRS2, AP3S2, ARRDC1, CRIP1, SOX8, GSPT1, CBY3, NIBAN2, MECR, CYP26B1, PPIC, VGLL4, PDE4A, DVL1, YWHAZ, TRIM56, NAV2, CSAD, TTLL3, ZNF425, ABCA2, JUNB, PRP4K, EXO1, TPPP, BRD9, SFXN1, TRIM25, ZNF623, ZFR, TRA2B, HS3ST2, SCAND1, MNT, GLRX2, SYNPO, RAD18, CAMK1, COX5A, FRA10AC1, SNX9, FOXO6, NFE2, ONECUT3, SLC8B1, CDV3, H4C2, EXD3, OSR2, C1QTNF3

Column: 41467_2020_19579_MOESM16_ESM.xlsx-Sheet1-Unnamed_4
Caption: results were obtained for the OCTF-targeting genes in MCF-7 and ADR cells (Supplementary Fig. **13**)  Supplementary Dataset 13
Genes (35): SP1, RBPJ, ARNT, FOXK1, CREB1, MEF2D, NRF1, NFYA, CEBPB, STAT3, NR3C1, KLF5, SP3, FOXC1, ELF1, ATF7, JUNB, MNT, RUNX1, FOSL2, ZNF384, MEF2A, STAT1, FOXK2, REL, RXRA, GABPA, NFIA, RUNX2, NFIC, KLF4, TFAP4, POU2F1, NFKB1, MAFK
